Paper: PMC10534008
Source: Rummagene, which extracts columns of genes from supplementary tables. Genes are given as human symbols even where the study used another organism, and not in the table's order.

Column: Table_2.docx-0-gene_name
Caption: Click here for additional data file
Genes (9): HHATL IGFBP1 APOA4 GOLGA6L7 FDCSP RTL1 NMRK2 SAA1 PAEP
